Paper: PMC13663785
Source: Rummagene, which extracts columns of genes from supplementary tables. Genes are given as human symbols even where the study used another organism, and not in the table's order.

Column: pnas.2538060123.sd01.pdf-1-TWIST1
Genes (26): CDX1 NFE2L2 KLF2 TRPS1 HOXB5 CUX1 HOXA5 CEBPB MEF2C HOXA11 CREB3L1 CEBPG HOXA10 IRF1 FOXF1 IRF7 KLF5 SIN3A CDX2 PBX1 ETS2 REST HOXB9 FOS BCL3 SOX4

Column: pnas.2538060123.sd01.pdf-1-SFRP2
Genes (27): KIF5C HOXA11 HOXA7 ETV5 FOXA3 NCOA7 FOXP1 BMP2K HOXA3 RUNX1T1 HOXB4 RORA SFRP1 ELF1 TBX3 RXRA FOXP2 TCF21 HOXD1 HOXA13 SOX18 TCF4 GATAD2A FGFR2 BMP4 ETS1 ALDH1A3

Column: pnas.2538060123.sd01.pdf-2-FOXF1
Genes (27): BCL3 EGR3 JUNB SOX4 FOXQ1 HOXB9 NFIL3 NR4A1 CDX1 ELK3 EGR1 HOXA5 MEF2C HDAC2 MYC HOXA11 ELF3 KLF5 FOSL1 BHLHE40 PPARA KLF2 HES1 ATF3 FOSL2 CEBPB HOXD10

Column: pnas.2538060123.sd01.pdf-2-NCOR2
Genes (30): FOXA3 PPARA HOXD1 ACVR1B FGFR1 HOXA10 ETV3 ALDH16A1 SPATS2L TCF4 FOXP1 HOXD8 HNF4A HOXA9 HOXB4 FOXF1 KIF1B BMP2 ID2 FOXO1 HOXB7 KIF5C RUNX1 RXRA HOXB9 HOXA4 SOX5 NR2F2 FRZB SMAD1

Column: pnas.2538060123.sd01.pdf-4-IRF8
Genes (5): CREB3L1 SUZ12 ELF3 FOS KLF2

Column: pnas.2538060123.sd01.pdf-4-RXRA
Genes (5): ID4 FGFR1 SFRP1 TBX3 HMGB3

Column: pnas.2538060123.sd01.pdf-5-CREB3L2
Genes (24): FOXF1 IRF1 PRDM1 KLF5 HOXB6 JUNB CEBPA NR2F1 STAT1 ETS1 BHLHE40 KLF2 HOXA5 KDM5B IRF8 JUN RXRA PBX3 KLF10 SRF BCL3 PBX1 CEBPB ETS2

Column: pnas.2538060123.sd01.pdf-5-ACVR1
Genes (25): FOXO1 HOXA3 SMAD7 HOXB2 FGFR4 TBX3 HOXB4 HOXB9 SMAD4 HHIP ACVRL1 SOX9 FOXF2 SPATS2L SOX11 RUNX1 FGF9 FZD1 ID4 FOXO3 GATAD2A ID1 RORA ELF2 HOXA5

Column: pnas.2538060123.sd01.pdf-6-ELF3
Genes (9): KLF6 ELK3 ETS2 HDAC2 BCL3 JUN PBX1 KLF2 FOS

Column: pnas.2538060123.sd01.pdf-6-HOXB3
Genes (9): SMAD7 SFRP2 SOX11 FOXP4 FOXP2 FOXA1 FOXF1 ELK4 HOXB9

Column: pnas.2538060123.sd01.pdf-7-HNF4A
Genes (29): NFKB2 MNX1 BCL3 ZEB1 ELK3 SRF PML KLF6 FOXA1 SOX4 FOXF1 FOXP1 PBX1 CEBPB IRF6 PBX3 OVOL1 KLF2 MEF2C IRF1 SAP30 FOXA3 ETS2 KLF5 ETV6 PPARG PRDM1 SOX18 HNF4A

Column: pnas.2538060123.sd01.pdf-7-SOX9
Genes (34): FOXP1 RARS1 SOX9 WNT2B HOXA10 LGR4 ALDH1A3 SFRP2 BMP4 HNF4A FOXO1 HOXB4 SMAD1 ID4 TBX3 RDH10 FOXO3 LRP10 FZD5 HMGB3 SMAD3 ALDH1A1 HOXA3 TCF21 HOXB5 HOXB9 GLI4 GATA6 TCF4 SMAD7 NR2F2 SOX4 FGFR4 RARA

Column: pnas.2538060123.sd01.pdf-8-KLF5
Genes (33): HOXD1 CEBPA PRDM1 FOXO3 JUNB KLF5 MAFF PBX3 PBX1 TEAD1 TCF4 NFIL3 IRF1 RUNX1 FOSL2 ETS1 SOX4 FOXA1 CEBPG ETS2 MEF2C KLF6 KLF2 HOXD10 ELF3 CREB3L1 IRF8 HOXB6 ESRRA HOXA13 FOXF1 NFE2L2 MAFB

Column: pnas.2538060123.sd01.pdf-8-IHH
Genes (36): SPATS2L GLI3 ETV1 ID4 FOXO3 HOXD1 LRP10 GATAD2A FGF9 SMAD1 RUNX1T1 FOXF2 SMAD7 TCF12 WNT2B RORA HOXA11 FGF13 GPC1 HOXA10 ETS2 SOSTDC1 SMAD9 LEFTY1 SOX18 PPARG HOXB3 NCOR2 SOX6 ALDH7A1 HHIP LGR5 NR2F2 HOXA4 SOX11 ELK4

Column: pnas.2538060123.sd01.pdf-9-PRDM1
Genes (27): CEBPG FOXA3 HOXD1 JUN HOXA10 ESRRA KLF5 XBP1 CEBPB HNF4A IRF1 BATF3 ELF3 FOXF2 PRDM1 KLF10 KLF4 ATF3 FOXF1 ETS1 KLF3 CREB3L2 CEBPA MEF2A NFIL3 JUNB SOX4

Column: pnas.2538060123.sd01.pdf-9-ACVRL1
Genes (28): NR2F2 ETV5 TCF4 HOXB2 FZD1 HOXD8 FGFR2 FRZB SOX11 ELF3 SOX4 HOXD10 GLI3 IHH FGFR3 SOX6 ETS2 TBX2 GPC4 HOXA11 HOXA10 PPARG ETV1 FOXP2 ACVR1 FOXF2 RXRA SOX13

Column: pnas.2538060123.sd01.pdf-10-MEF2C
Genes (18): FOXN3 KLF2 ATF3 MYC ELK3 KLF5 HNF4A IRF1 IRF8 CEBPG HOXA9 KLF3 XBP1 RUNX1 ETS1 PBX1 KLF10 NFIL3

Column: pnas.2538060123.sd01.pdf-10-GATA6
Genes (23): RARA FOXA3 FOXQ1 HOXA9 SOX4 TBX3 FOXP1 HHIP FOXN2 ETV1 FGFR1 TCF7L1 ACVR1 LGR5 FOXA1 BMP2 BMP3 BMP5 FGFR1OP2 ELK3 HOXB9 FOXN3 RORA
